Paper: PMC11368155
Gene lists read by software from the paper's tables and supplementary files (Rummagene). Names were converted to human gene symbols, whatever the organism studied; row order is not kept.

Column: fcae222_supplementary_data.docx-0-Gene
Genes (5): NEFH, SOD1, SQSTM1, TARDBP, TRPM7
